Paper: PMC9061952
Source: Rummagene, which extracts columns of genes from supplementary tables. Genes are given as human symbols even where the study used another organism, and not in the table's order.

Column: fgene-13-818241.nxml--Gene
Caption: entire cohort (Table 1). The genotype–phenotype information of the eight cases is shown in **Table 3**  Genotype–phenotype information of patients diagnosed with pathogenic variants, likely pathogenic variants, or variants of uncertain significancecDNAARMC4c.722T > GCCDC114c.88G > ADNAH11c.7628G > TKMT2DSTRA6CCDC40c.2843_2874deDNAH5c.2047C > TFOXC1FGFR3
Genes (9): STRA6, FOXC1, DNAH11, KMT2D, DNAH5, CCDC40, ODAD2, ODAD1, FGFR3
